Paper: PMC9005473
Gene lists read by software from the paper's tables and supplementary files (Rummagene). Names were converted to human gene symbols, whatever the organism studied; row order is not kept.

Column: copd-17-791.nxml--Transcription_Factor
Caption: POU2F1, SP4, NKX6-1, RORA, MEF2A, SOX1, ZFP161, and YY1. More details are presented in **Table 2**  The Top10 Trancription Factor for DEMsEGR1SP1POU2F1SP4NKX6–1RORAMEF2ASOX1ZFP161YY1
Genes (9): EGR1, MEF2A, POU2F1, RORA, SOX1, SP1, SP4, YY1, ZBTB14
